Paper: PMC11169651
Gene lists read by software from the paper's tables and supplementary files (Rummagene). Names were converted to human gene symbols, whatever the organism studied; row order is not kept.

Column: fnins-18-1416522.nxml-Table_1-Rat_genes
Genes (7): CCL2, CYBB, GAPDH, IL6, NOX4, NPPA, NPPB
